Source: Rummagene, which extracts columns of genes from supplementary tables. Genes are given as human symbols even where the study used another organism, and not in the table's order.

Genes (10): ST6GALNAC5, ST3GAL1, FUT3, ST8SIA1, B4GALT5, ST3GAL5, GCNT2, C1GALT1, ST8SIA2, B4GALNT1
Column: ijms-19-00580.nxml--Enzyme_Abbreviations
Caption: can be mediated by 20 different peptide:GalNac transferases with subtle substrate differences [8] (see **Table 1**)  Glycan structures involved in the regulation of receptor activityFUT8MGAT3MGAT5ST6GAL1FUT2 FUT4FUT3FUT3 FUT5 FUT6 FUT7GCNT2ST8SIA2 ST8SIA4GALNT1-GALNT20C1GALT1ST3GAL1B4GALT5ST3GAL5B4GALNT1ST8SIA1 B4GALNT1ST3GAL2ST6GALNAC5

Genes (13): ST3GAL1, ST3GAL2, B4GALT5, GCNT2, ST3GAL5, FUT3, ST6GAL1, MGAT5, ST6GALNAC5, B4GALNT1, MGAT3, FUT8, C1GALT1
Column: ijms-19-00580.nxml--Gene_Name

Paper: PMC5855802
